Paper: PMC5302897
Source: Rummagene, which extracts columns of genes from supplementary tables. Genes are given as human symbols even where the study used another organism, and not in the table's order.

Column: oncotarget-07-56071.nxml--Primer_names
Caption: Total RNA was extracted from frozen gastrocnemius muscle samples (40 mg) using TRIzol reagent (**1**)  The primer of genes for RT-PCR, mtDNA copy number, and ChIP analysisCOX1COX2COX3ND1ND2ND3ND4ND4LND5ND6ATP6ATP8CYTBPGC-1αUCP2UCP3CPT-1bLeptin receptorAdipoR1AdipoR2PPARaPPIA
Genes (16): MT-ATP6, MT-ATP8, MT-CO1, MT-CO2, MT-CO3, MT-CYB, MT-ND1, MT-ND2, MT-ND3, MT-ND4, MT-ND4L, MT-ND5, MT-ND6, PPIA, UCP2, UCP3
